Paper: PMC6393468
Gene lists read by software from the paper's tables and supplementary files (Rummagene). Names were converted to human gene symbols, whatever the organism studied; row order is not kept.

Column: 41419_2019_1453_MOESM28_ESM.xlsx-All_Mut_Data-geneName
Caption: normal cultures tumor samples produced only rounded shaped population, in line with literature16,17,28 (Fig. **4**)  Supplementary File 4
Genes (42): KCNJ1 PIK3CD PIK3C2A CLDN5 PIK3C2B DHRS2 EHD3 PTPRB KDM5C PIK3CG KRT5 SLC2A2 VCAM1 PIK3R2 SLC4A1 KRT23 PIKFYVE LRP2 PRKAG2 ATXN7L1 CRTC1 PDXDC1 PTPRO BAP1 PIK3C3 PBRM1 CHD3 TP63 DUSP9 PXK PIK3C2G SLC34A1 SLC14A1 WT1 TP53 TMEM72 VHL PIK3R6 PIK3CB SLC22A7 PTEN PDHB
